Gene lists read by software from the paper's tables and supplementary files (Rummagene). Names were converted to human gene symbols, whatever the organism studied; row order is not kept.

Genes (10): SDHA B2M UBC CYC1 ATP5F1B YWHAZ RPL13A TOP1 GAPDH EIF4A2
Column: pone.0164329.s001.xlsx-Sheet1-Official_gene_symbol
Caption: All relevant data have been included in Supporting Information files (**S1**)  Raw PCR data.Data are listed numerically according to study ID together with the PCR plate well, the crossing threshold (Ct) value and corresponding candidate housekeeping gene.(XLSX)  Click here for additional data file

Paper: PMC5058495
